Gene lists read by software from the paper's tables and supplementary files (Rummagene). Names were converted to human gene symbols, whatever the organism studied; row order is not kept.

Genes (61): FLVCR1, RHOBTB3, CGA, CYSLTR2, KCNH2, IL9R, CDK15, FAM124B, SCN3B, IGF2BP2, FBN1, PTGDR2, SLC16A14, SMPD3, LGALS12, IL33R, CD200R1, SIGLEC8, SLFN13, E2F1, GATA1, SYNE1, CIRBP, CCDC141, GFI1B, PLAAT5, PPARA, ALOX15, TSEN54, RASAL3, S1PR1, STAP1, HDC, GCSAML, PRKAB1, SVIP, YES1, RRP7A, IL5RA, MYCT1, RD3, CCR1, SOCS2, PRSS33, CLC, CD24, VSTM1, CCZ1B, NTRK1, IL4, NDFIP2, CCL26, TIA1, DORIP1, OSBPL6, DACH1, TSPAN18, PDE4D, TLE1, PHEX, CEBPE
Column: JCMM-25-905.nxml--Gene_symbol

Paper: PMC7812250
